Paper: PMC5751600
Source: Rummagene, which extracts columns of genes from supplementary tables. Genes are given as human symbols even where the study used another organism, and not in the table's order.

Column: 12859_2017_1889_MOESM2_ESM.xlsx-Sheet1-Symbol1
Caption: a ranked list of the drugs based on their DESS scores. While there were 1**2**  The Protein-Protein Interactions and drug-target regulations in Br module’s network. (XLSX 26 kb)
Genes (88): ATP5F1C, IDI1, SMARCA4, OPA1, DCTN3, RXRA, UBE2V2, IARS1, IDH3G, PPP2R2B, NDUFA10, NARS1, DYNC1H1, OLA1, PIK3R3, NDUFS1, NME1, UQCRC2, RPS4X, BAZ1A, MDH1, BCL6, PSMD1, CDC27, PRKAR2B, TTC1, DDX25, CCNA1, TUBB3, STRAP, CDC42, PSMC1, PDGFRB, CNOT6, EEF1A1, CCNH, RBM14, GSPT2, FARSA, SNU13, PIN1, SLC25A3, ATP5F1B, MAD2L1, DYNC1I1, HSPA1L, CYCS, MPI, TUBGCP4, CHL1, ATP5F1A, MLLT3, MCTS1, GOT2, ATP5IF1, ACLY, TUBA4A, PGAM1, CLGN, DDX41, MAP2K4, KIF2A, NME5, DYNLT3, PWP1, HMGCS1, DHRS11, PLAA, PSMD2, KIFAP3, SEC23A, DYNC1LI1, TBCE, CCND3, COPS4, MDH2, MAX, RNF11, PAFAH1B1, ACO2, MRPL15, PSMD12, SAMM50, LRPPRC, ATP5PB, SNCA, HSD17B7, GSTA4

Column: 12859_2017_1889_MOESM2_ESM.xlsx-Sheet1-Symbol2
Caption: a ranked list of the drugs based on their DESS scores. While there were 1**2**  The Protein-Protein Interactions and drug-target regulations in Br module’s network. (XLSX 26 kb)
Genes (106): COPS4, ATP5IF1, MDH2, OLA1, KIFAP3, GOT2, RNF11, SMARCD3, TTC1, MAD2L1, CCNA1, OPA1, SAMM50, MRPL15, PAFAH1B1, NME5, UBE2V2, DYNC1H1, MAX, DDX25, LIN7B, ACO2, SLC25A3, PSMD12, YY1, PTPRO, HMGCS1, SEC23A, IARS1, ZHX3, INSIG1, STRAP, FARSA, CCND3, MAP2K4, PSMD2, IDH3G, MCTS1, NME1, VDAC3, UBE2N, DYNC1LI1, LRPPRC, ATP5F1B, CDC27, KIF2A, SMARCA4, CLGN, PLD3, DDX41, PIGA, UQCRC2, HSPA1L, PIK3R3, PRKAR2B, NDUFS1, HSD17B7, ACLY, CDC42, PIAS2, POLR3K, PIN1, MPI, NARS1, CYCS, RPS4X, EEF1A1, NDUFA10, TBCE, TUBGCP4, MDH1, BAZ1A, ATP5F1C, TXNL1, NECAB3, MLLT3, DHRS11, SNU13, TUBB3, SNCA, GSTA4, GSPT2, RBM14, ATP5F1A, HPRT1, BCL6, CHL1, CNOT6, PSMC1, TUBB, FGF13, PSMD1, F8, CALB1, ZC4H2, PGAM1, TUBA4A, ATP6V0D1, RXRA, CCNH, PWP1, SUB1, DYNLT3, VRK1, ZW10, PDGFRB

Column: 12859_2017_1889_MOESM3_ESM.xlsx-Sheet1-Symbol1
Caption: Br module are shown in Fig. 9. Furthermore, the drugs are listed in Table **3**  The Protein-Protein Interactions and drug-target regulations in T module’s network. (XLSX 98 kb)
Genes (343): IL3, VBP1, PLK4, RBL1, PRKG2, LIPF, IL5RA, CEL, PTH, ROS1, MAPT, CENPI, GAN, PNLIP, MDM4, ADIPOQ, DYM, IL17A, GP5, HRAS, GNRH2, HTR7, LPAR3, CD28, PTGDR, SNW1, S100A7, CCR6, IL15, CSN1S1, PRPS1, IGFBP1, RAD51AP1, SHCBP1, CMA1, DBT, APOBEC3C, MDM2, DLGAP5, FLG, FOXL2, HLTF, PRODH, CCNC, APAF1, GP6, LUM, RAG2, PSME3, STAM, EDA, THRA, IL12B, CDK1, PGK2, DMC1, FOXC1, GTSE1, MAGEA11, F2RL3, DES, PROX1, PBRM1, IL1A, HTR2B, DGKE, ESR2, PRMT5, LPAR4, FABP2, RPGR, SPCS1, INS, CPNE6, ALK, ARHGAP11A, ITGA4, DSG1, CDS2, ADH1B, ASMT, PDHX, CES2, PHLPP1, CYP39A1, CORIN, ATR, TRPC3, KLHL2, MBL2, EZH2, RAD54B, PIK3CG, SH3GLB2, CRISP1, AKR1C4, DPPA4, PTPN22, IFNA2, CAPNS1, FANCI, SUV39H2, INHBE, SF3A3, HELLS, CSNK1D, TUBA1A, PLA2R1, CRAT, EEF2, KIF1C, ITCH, IL12A, B4GALT1, CDK3, MMP13, SLC8A1, NIN, JAG2, NFAT5, APEX1, KDM6A, TMOD3, MTAP, MSTN, PAH, ADCY10, ACHE, CA3, MUC1, GPX3, EPHA2, KPNA1, H1-1, TRPC4, PTPRA, MEN1, CDK19, NHP2, MLN, EHHADH, KRT14, ASPM, ESYT1, SDC2, IL7, ICOS, PI3, TOP1, VCP, HCRTR1, NEDD9, TGFB2, LONP1, HAUS6, SUMO3, JMJD7, CYP3A4, DDB1, DRD3, IGF1R, PDX1, GFPT1, SCT, HRG, CYP2C8, LIN28A, DAXX, WDHD1, B4GALT4, NEDD4, HOXB9, CHRNA5, CENPF, FMO1, EREG, NCAPD2, CXCR5, VARS1, PRKAA2, CDC6, GAB1, CYP7A1, DENR, ATAD2, MMP10, ALOX15, MX1, PRKDC, LMO7, MSX2, APOF, HGF, EEA1, CYP3A5, CDC16, NFKB2, SLBP, ME2, BTC, NDC80, GCM2, CRP, PCLAF, ALB, MAK16, EPOR, ASMTL, CDK2, ESRRA, LRP2, INSL3, CDC25C, ABCG5, CASP5, DSG2, SULT2A1, APEH, MLANA, BIRC3, P2RY10, MUSK, CYP4B1, EXOC1, ATP5F1D, DNTT, CD40, SMAD5, CCNA2, MAP1LC3C, AP1B1, COL10A1, RPS6KA3, ADH1C, E2F8, TCL1B, MED13L, F2R, ASL, BCL2L11, SERPINB7, CREBBP, GATA6, TNFRSF21, MNX1, CELA3B, SCD5, CFTR, POLH, SIN3B, CYP24A1, CAPZA2, TCN1, IGF2BP3, CRISP3, STK38, FCN2, ATP13A2, PDCD6, ITGA1, ALAS1, CASP2, NR4A3, CDC14A, PPM1A, IMP4, EIF5A2, MYB, CDKN2C, COL4A3, SRP72, CYP2C9, FOXO4, TNFSF9, RAD51, KIF11, MAP3K1, CPT1A, ACTR6, AKR1D1, PSMC3IP, PKNOX1, PCM1, GNRH1, FBXO4, KPNA2, STK3, BRCA2, CYP2U1, MYL6, ME1, GART, UBXN1, HUNK, ETV4, BUB1, CASP6, MMP1, ACAN, DBF4, GNGT1, F2RL2, COL1A1, ITSN1, LOX, TOP2A, KIF23, POU1F1, RPL7, FMO3, CRYGC, SMARCA1, NMT1, CEP152, TRIM27, PHIP, FPR2, RAD52, ATP2C1, LEP, STK17B, SPN, BST1, CCL17, RPL23A, OSBP, KLKB1, SENP7, SETDB1, FBXO5, PSMG1, VHL, PLD1, PRLR, SLCO1B3, KITLG, AMELX, P2RY1, NDN, HNRNPH1, ARG1, SLC10A2, CDH11

Column: 12859_2017_1889_MOESM3_ESM.xlsx-Sheet1-Symbol2
Caption: Br module are shown in Fig. 9. Furthermore, the drugs are listed in Table **3**  The Protein-Protein Interactions and drug-target regulations in T module’s network. (XLSX 98 kb)
Genes (386): MUC1, COL4A3, SUV39H2, EDDM3A, DSG2, TEF, CPT1A, SERPINB7, CD40, PLD1, MBL2, AKR1D1, SGCG, PCM1, EIF5A2, HLTF, DRD3, PROX1, KPNA1, BCAS2, EREG, SPN, PNLIP, PRPS1, CCNC, CASP2, DNAJC3, TNP2, SIN3B, ITSN1, LRP2, NHP2, FANCI, WDHD1, SCG2, TRIM27, CENPI, P2RY10, PRKG2, UBXN1, CYP2C8, PTGER3, DLGAP5, MED13L, CXCR5, ALDH3B2, CDK19, CFTR, STAM, CELA3B, STK38, SUMO3, PADI4, TFPI2, HRAS, TLE4, JMJD7, VLDLR, BIRC3, CYP2C9, SLBP, ATP2C1, CSNK1D, EPOR, CDC25C, IGF2BP3, TOP1, LUM, PTPN22, ASL, PCLAF, CDK2, JAG2, ACAN, GNRH2, PPM1A, NFAT5, POLH, KIF11, SLC10A2, ZBTB16, CDC6, DSG1, TMOD3, ST14, ALOX15, NDC80, CCNA2, MEN1, CENPF, LOX, ASMT, ARHGAP11A, TBX1, MMP10, ERCC4, KIF1C, TCL1B, BUB1, KRT14, KPNA2, ZFX, DBF4, PDCD6, CEP152, VARS1, DPPA4, POSTN, MAP1LC3C, FCN2, USP14, CCR6, CASP6, TCN1, SCD5, ESRRA, HOXB9, PI3, CSN1S1, KDM6A, F2RL3, VPS35, ME2, SDC2, TOP2A, CRP, RAD52, RPS6KA3, SULT2A1, ADH1C, CDC16, FABP2, CMA1, CYP2U1, EEF2, RBL1, CAPZA2, CDC14A, CYP24A1, COL1A1, VCP, FBXO5, FMO3, CHRNA5, IL12B, ACHE, ACTR6, GTSE1, STK4, ATAD2, ALAS1, F2RL2, UTS2, RPL7, SCGB2A2, TRAP1, STK3, HCRTR1, PRODH, ADIPOQ, ITCH, ACAA2, SNW1, SLC8A1, APAF1, F2R, THRAP3, ROS1, SRP72, PAH, HNRNPH1, APOF, SLCO1B3, RPL23A, DMC1, LMO7, MLN, S100A7, FBXO4, NMT1, MSX2, RCN2, GNGT1, CD28, WDR11, SCT, PGK2, SETDB1, SMARCA1, HGF, MX1, DYM, EDA, INHBE, E2F8, BRCA2, SPAG8, SLC12A1, GLRA3, CORIN, ADCY10, CDS2, STK17B, FOXC1, H1-1, FOXL2, ALK, LIN28A, ITGA4, FPR2, PLK4, MUSK, CYP39A1, UBE2E3, NKX2-1, HAUS6, TUBG1, MMP1, CDK3, VHL, MLANA, NCAPD2, LPAR3, DDB1, TRPC4, B4GALT1, TSHR, HTR7, KIF23, RAD51AP1, PTGDR, EEA1, CERK, PSMG1, SPHK2, ESYT1, NDN, MYL6, FMO1, CRAT, MTAP, CES2, MNX1, TRPC3, TRPC5, CREBBP, TNFRSF11B, CAPNS1, IFNA2, COL10A1, PIK3CG, TGFB3, ARG1, VBP1, KITLG, KLHL2, FLG, GNRH1, DENR, IL17A, ME1, EPHA2, ICOS, IL12A, RAD54B, ATR, GBX2, OSBP, MDM2, B4GALT4, IGF1R, ZNRD2, SULT2B1, NIN, GP6, IL15, SMAD5, UGT2A3, BST1, DGKE, EXOC1, NEDD4, TUBA1A, SHCBP1, HELLS, PSMC3IP, BCL2L11, CDK1, DAXX, ATP13A2, ESR2, CA3, HRG, PRKAA2, SENP7, LONP1, TUBB2A, IGFBP1, PDHX, IL1A, CYP3A5, ZWINT, DNTT, GAN, CRYGC, EZH2, RAD51, PTH, PTS, CYP3A4, CASP5, PKNOX1, PSG1, HUNK, PHIP, PDE5A, PSME3, ASPM, IL3, MAPT, SPCS1, GPX3, CDKN2C, INSL3, MYB, VPS4B, KLKB1, LILRA3, EHHADH, P2RY1, MAK16, THRA, POU1F1, IL5RA, DES, LIPF, MMP13, NFKB2, GFPT1, AKR1C4, CPNE6, RPGR, CRISP1, TPH1, ALB, PTPRA, UGT1A8, CYP7A1, MDM4, INS, ITGA1, CDH11, CYP4B1, SF3A3, PDX1, APEX1, TNFRSF21, PBRM1, TGFB2, GP5, FOXO4, PRLR, SH3GLB2, LEP, MAP3K1, PLA2R1, TRAT1, MAGEA11, PHLPP1, MEOX1, PRKDC, DBT, NR4A3, UGT2B4, GART, GAB1, RAG2, TNFSF9, CRISP3, ADH1B, ZNF224, RNF32, GCM2, LPAR4, GATA6, IL7
